Source: Rummagene, which extracts columns of genes from supplementary tables. Genes are given as human symbols even where the study used another organism, and not in the table's order.

Genes (26): IL10, CD38, PTPRC, KLRG1, IL4, IL7R, SDC1, CD28, HAVCR2, CD19, PDCD1LG2, CD44, BST2, CD5, ENTPD1, CD8A, SELL, PDCD1, KLRK1, LAG3, CD69, CD27, LAMP1, CD80, MRC1, CD4
Column: ACEL-24-e14491-s005.xlsx-Flow_cytometry_antibodies-Antibody

Paper: PMC12073911
